Paper: PMC13076545
Source: Rummagene, which extracts columns of genes from supplementary tables. Genes are given as human symbols even where the study used another organism, and not in the table's order.

Column: Table3.xlsx-SwissTargets-Unnamed_1
Genes (92): ABCG2 ABL1 ADAM17 ALOX12 ANPEP AURKA BACE1 CBR1 CDK1 CDK5 CLK4 CSF1R CYP11B1 CYP11B2 DPP4 DRD2 DRD3 DRD4 DYRK1A ESR1 ESR2 FCER2 FGFR1 FLT1 FLT3 FLT4 FTO GSK3A GSK3B HCK HDAC1 HDAC10 HDAC11 HDAC2 HDAC3 HDAC4 HDAC5 HDAC6 HDAC7 HDAC8 HDAC9 HSD17B1 HSD17B2 HSD17B3 HSP90AA1 HSP90AB1 HTR2B HTR6 JAK3 KDR KIT LCK MAP2K1 MAP3K7 MAPK1 MAPK3 MAPKAPK2 MIF MKNK2 MME MMP1 MMP12 MMP13 MMP14 MMP2 MMP3 MMP7 MMP8 MMP9 MTOR PDF PDGFRA PDGFRB PDK1 PI4KB PIK3CB PIK3CD PIK3CG PIM1 PLA2G2A PLK4 PNMT PRKDC PTK2B RELA ROCK2 RPS6KA2 RPS6KB1 SIGMAR1 STAT3 TBXA2R TRPV1
